Paper: PMC4693462
Source: Rummagene, which extracts columns of genes from supplementary tables. Genes are given as human symbols even where the study used another organism, and not in the table's order.

Column: ACEL-14-1003-s003.docx-0-Antibody
Caption: Data S1 Materials and methods. Table S1 Antibody information for immunophenotyping. Table S2 PCR primer information  Click here for additional data file
Genes (7): MSR1, CD36, ITGB2, ICAM1, CD200R1, CD80, PTPRC
